Paper: PMC10723637
Source: Rummagene, which extracts columns of genes from supplementary tables. Genes are given as human symbols even where the study used another organism, and not in the table's order.

Column: mct-22-0718_supplementary_table_s4_suppst4.xlsx-Supplemental_Table_4_Crown_Scre-Gene_ID_EnsemblID; mct-22-0718_supplementary_table_s4_suppst4.xlsx-Supplemental_Table_4_Crown_Scre-EnsemblID
Caption: Gene level data for Venn Diagram figure of Cell line screening data  Click here for additional data file
Genes (194): AAR2, ACAA1, ACAD8, ADAM17, ADORA2A, AEBP2, AIFM1, ALG10B, ANAPC4, APMAP, ARHGEF18, ARL15, ARL6IP4, ARTN, ATG2A, ATP5F1E, ATP5MC2, ATP5ME, BAMBI, BLOC1S4, C2CD5, CAMTA2, CAVIN3, CCN2, CDC42EP2, CDK10, CDK5RAP1, CDK7, CENPM, CHAC2, CHD6, CIAPIN1, CNOT1, COASY, COG8, COL16A1, COQ8B, COQ9, COX15, COX4I1, CRNKL1, CSNK2A2, CSTF1, CTBP1, CTU2, CUTC, DCUN1D3, DGAT2, DHX15, DLC1, DMAC1, DOCK4, DPF2, EBPL, ECHDC3, EIF3M, EMC8, ENTPD6, FANCD2, FBXL12, FMN1, GCLC, GID8, GINS3, GLB1L2, GLMP, GMPR, GNAS, GOT2, GPR108, GPSM1, GRHPR, GSR, GSS, GTF2E2, H2BC5, HDAC8, HEATR3, HM13, HTT, IFI6, INTS13, KARS1, KIFAP3, LAP3, LCAT, LDHB, LETM1, LHPP, LIAS, LPIN3, MACROD1, MAEA, MAFF, MAN2B2, METTL21A, MIA, MIF4GD, MIMS2, MKRN3, MRFAP1, MRPS35, MTFP1, MTG2, MTLN, MVD, MYD88, MYLIP, MZT2A, NCK2, NCOA6, NDUFA7, NDUFB8, NELFCD, NINL, NOP14, NQO1, NUDT21, OGFR, OPHN1, OSBPL2, PARD6B, PCNX4, PDS5A, PELI3, PET117, PFDN4, PHGDH, PHKB, PIGU, PIN1, PITX1, PMEL, PPDPF, PRPF19, PRR5, PSMA7, PXMP2, R3HCC1, RAB22A, RAB28, RALY, RCE1, RCN3, RFC1, RITA1, RNF114, RNF144A, RNF149, RPL13, RPP25L, RPS6, RPS6KA5, RTF2, SATB2, SCARF2, SDC3, SGIP1, SGK1, SH3TC2, SLC25A28, SLCO2B1, SMAGP, SMIM20, SNRPB2, SPTLC2, STIM2, SUCO, SYS1, TADA2B, TCF25, TGFBR1, TGFBR2, TIMCC, TINAGL1, TKT, TLR4, TMEM109, TMEM139, TRABD, TRMT112, TRPC4AP, TSNARE1, VAPB, VEPH1, WDR77, XYLB, YTHDF1, ZC3H18, ZCCHC4, ZMYND8, ZNG1A, ZNHIT2, ZNRD2
